Source: Rummagene, which extracts columns of genes from supplementary tables. Genes are given as human symbols even where the study used another organism, and not in the table's order.

Genes (1106): ABCA10 ABCA2 ABCA9 ABCC9 ABCG2 ABHD14A ABHD16A ABL1 ACCS ACHE ACOX2 ACOX3 ACSL1 ACSM1 ACSM3 ACSM5 ACSS3 ACTA2 ACTL6B ACVR1 ADAM11 ADAM12 ADAMTS1 ADAMTS12 ADAMTS15 ADAMTS19 ADAMTS2 ADAMTS5 ADAMTS9 ADAMTSL1 ADAMTSL3 ADAMTSL4 ADCY2 ADCY5 ADD1 ADD2 ADD3 ADGRA2 ADGRA3 ADGRB2 ADGRB3 ADGRD1 ADGRG2 ADGRL3 ADIG ADIPOQ ADRA1D ADRA2C ADRB3 AFF3 AGT AIFM3 AKIP1 ALMS1 AMDHD1 AMOTL2 AMY2B ANGPT1 ANGPT4 ANGPTL2 ANGPTL7 ANKEF1 ANKRD10 ANKRD27 ANP32A ANXA5 APAF1 APBB3 APCDD1L APLF APOA1 APOLD1 AQP7 ARHGAP20 ARHGAP31 ARHGEF10L ARHGEF17 ARHGEF28 ARHGEF40 ARHGEF9 ARL13B ARL14EPL ARL15 ARL8A ARMC12 ARMC5 ARMCX3 ARMCX4 ARNT2 ARSH ARSI ASB11 ASB5 ASGR1 ASTN1 ATF3 ATF5 ATG13 ATIC ATOSA ATP10A ATP2B3 ATP2C2 ATP6V0B ATXN10 AURKC AVPR1A B3GAT1 B3GNT9 B4GALT6 BAIAP3 BCAR3 BCL6B BCL9 BCLAF3 BCS1L BEGAIN BEND7 BICC1 BICRAL BMP3 BMPER BMX BNC2 BNIP2 BOC BRD9 BRF1 BRF2 BRPF3 BTG1 BTNL9 C1QL3 C1QTNF6 C1QTNF9 C2CD4D CADM2 CADPS2 CALCRL CALHM2 CAMK2A CAMK2N1 CAMTA1 CARD11 CASC3 CASD1 CAV1 CAV2 CAV3 CBLN2 CCDC102A CCDC112 CCDC141 CCDC149 CCDC85A CCDC88A CCDC9 CCL26 CCN1 CCSER2 CD200 CD300LG CD302 CD36 CDAN1 CDC42BPA CDH13 CDH15 CDH2 CDH20 CDH7 CDIN1 CDK20 CDKL1 CDKL2 CDKL5 CDKN1C CDON CDR2 CDS2 CEACAM1 CENPC CENPX CEP112 CEP120 CEP131 CEP170 CEP85L CHD3 CHD6 CHDH CHGB CHPF CHRDL1 CHRDL2 CHRNB4 CHST1 CHST13 CHST14 CIDEC CILK1 CIRBP CITED2 CLEC3B CMC2 CNOT8 CNRIP1 CNTFR CNTN5 CNTNAP3 COA3 COL12A1 COL14A1 COL1A1 COL1A2 COL3A1 COL4A5 COL4A6 COL5A1 COL5A2 COL5A3 COL9A3 COLGALT2 COMMD6 COPRS COQ8A CORO2B COX14 COX19 COX4I2 CPXM1 CPZ CRACD CRB1 CREB3L1 CREB5 CRISPLD2 CRLF1 CRPPA CRTC1 CRY1 CRYAB CSPP1 CSRNP2 CTNNA2 CTNND2 CUTA CXCL12 CXCL13 CYP11A1 CYP2C18 CYP4V2 CYTH3 CYYR1 DCAF16 DCAF7 DCHS1 DCLK1 DCUN1D2 DDHD2 DDR2 DENND10 DENND2A DENND2B DENND5A DEPP1 DIO2 DISC1 DKK1 DLC1 DLK1 DNAJB4 DOK6 DOK7 DPP6 DPY19L1 DTD1 DTX1 DUSP1 DUSP10 DUSP19 DVL2 DZIP3 E4F1 EBF1 EBF2 EBF3 EBF4 ECM2 ECRG4 ECSCR EDNRA EEF2K EFEMP1 EFHD1 EFR3B EIF2AK3 EIF3F EIF4A2 EIF4EBP1 ELAC1 ELAVL4 ELF2 ELN ELOVL5 EMG1 EML1 ENPEP ENPP1 EPB41L1 EPB41L2 EPC1 EPHA3 EPHB1 EPHX1 EPS8 ERFE ERGIC1 ERP29 EVC EVC2 EXTL1 F8 FAM110B FAM163A FAM171A1 FAM20C FAM221A FAM241A FAM50A FAM78B FAM8A1 FAT3 FAT4 FAXC FBN1 FBP2 FBXL3 FBXO21 FGD1 FGD5 FGF10 FGF2 FGF7 FGFR1 FGFRL1 FGL1 FIGN FILIP1L FIZ1 FKBP9 FLCN FLT1 FNDC3B FOXO1 FRMPD4 FRRS1L FSD1L FST FTO FZD1 FZD7 GABARAPL1 GABBR1 GABRA1 GABRB3 GABRE GADD45G GAL GALC GALNT13 GALNT14 GALNT15 GALNT17 GAREM2 GARNL3 GAS1 GASK1B GATA6 GCK GCNT4 GDF10 GDI1 GFPT1 GFPT2 GHR GIPC2 GIPR GJA4 GJC1 GJC3 GLCCI1 GLI2 GLIPR2 GLRX GLT8D2 GLYAT GOT1L1 GPC5 GPC6 GPD1 GPM6B GPR153 GPR173 GPR27 GPRASP2 GPRC5B GPX1 GPX7 GREB1L GRIK3 GRM7 GSTT2 GUCY1A1 GXYLT2 HAS2 HCRTR1 HEY1 HIC1 HIF3A HMBS HNRNPH3 HNRNPLL HOGA1 HOXA4 HOXA5 HOXA6 HOXB3 HOXD3 HOXD8 HP1BP3 HRCT1 HSD17B1 HSPA12A HTRA3 HUNK ID4 IFT140 IFT54 IGDCC4 IGF1 IGF2 IGFBP6 IGSF10 IGSF21 IL17D ILKAP INA IP6K2 IQCE IQSEC1 ISOC1 ITFG2 ITIH4 ITSN1 JADE1 JMJD7 JPH3 JUN JUND KALRN KANK3 KANSL1L KANSL3 KAT2B KBTBD11 KCNMB4 KCNQ1 KCNS2 KCNT2 KCTD12 KDR KERA KIDINS220 KIF1A KIF27 KIF5A KIF7 KITLG KLB KLF11 KLF14 KLF15 KLF6 KLF9 KLHDC7A KLHL29 KLHL5 KLHL8 KRT79 KY LACTBL1 LAMA2 LAMA4 LAMB1 LAMC1 LANCL2 LEAP2 LEP LHCGR LIFR LIMCH1 LIN52 LIPE LMTK1 LOX LPAR1 LPAR4 LPIN1 LPL LRCH3 LRG1 LRIG1 LRP3 LRRC3 LRRC4B LRRC66 LRRC8C LRRN2 LRRTM1 LSAMP LSM6 LTBP1 LTBP3 MAFF MAGED1 MAGEH1 MAGEL2 MAGI3 MAMDC2 MAMLD1 MAN2C1 MANEAL MAP1B MAP3K14 MAP3K7CL MAPK8IP2 MARK1 MASP2 MATN2 MATN4 MBD5 MBNL3 MBTPS1 MCFD2 MCRS1 MEDAG MEF2A MEGF10 MEIS3 MEOX2 MERTK MEX3B MFAP2 MGLL MICU3 MKRN2 MLPH MN1 MOG MPDZ MPZL1 MRPL47 MRPL50 MRPL54 MRPL58 MRPS16 MSANTD2 MSI1 MSRA MSS51 MSTO1 MTCL2 MTSS2 MTURN MUS81 MVB12B MYCT1 MYH10 MYH6 MYL4 MYOCD MYT1 MYT1L NAA16 NBEA NCAM1 NDRG2 NEGR1 NEURL1B NEXMIF NFATC4 NFE2L1 NFIA NFYB NFYC NGF NGRN NHSL2 NID2 NKD2 NKX3-2 NLGN3 NMNAT2 NNAT NOS1AP NOX1 NPPC NPR2 NPY1R NPY2R NR3C1 NR3C2 NR4A1 NR4A2 NR4A3 NR5A2 NRK NRP1 NRXN2 NSG1 NSG2 NTN3 NTRK3 NUDT10 NUPR1 NXPE4 NYAP1 NYNRIN OBSL1 OCA2 OGA OGDHL OLFML1 OPCML OPTC OSBP2 OSR2 OTOR OXCT1 P3H2 P4HA2 P4HA3 PABPC4L PAH PALM PALM2AKAP2 PANK4 PARD3B PATZ1 PBX3 PC PCBD1 PCBP4 PCDHGA3 PCDHGA5 PCDHGC3 PCNX4 PCOLCE2 PCSK5 PDE3A PDE3B PDGFA PDK4 PDZD11 PEG10 PEG3 PEMT PER1 PHACTR2 PHC2 PHETA2 PHF11 PHF2 PHKA2 PHLDB1 PHTF2 PHYHIPL PI15 PIEZO2 PLAC9 PLAG1 PLAGL1 PLCD4 PLCE1 PLCL1 PLCL2 PLCXD3 PLEKHA2 PLEKHG7 PLIN1 PLOD2 PLP2 PLPP3 PLPP5 PLPPR3 PLPPR5 PLSCR4 PLXNA4 PM20D2 PMP22 PNMT POFUT2 POLR2I POLR2L POMK POMP POU2AF3 PPIA PPM1K PPP1R1B PPP1R36 PPP1R7 PPP2R3C PPP2R5A PPP3CC PREX2 PRICKLE1 PRIMA1 PRKAB1 PRKAG3 PRKCE PRKG2 PRMT2 PRR16 PSMA3 PSMA6 PSMB5 PSMD13 PSME3IP1 PTDSS1 PTH1R PTP4A3 PTPDC1 PTPN12 PTPN21 PTPRB PTPRD PTPRS PTTG1IP PVALB PWWP3A QKI QPCT RAB19 RAB25 RAB34 RAB3C RAB6B RABL2B RADIL RAMP2 RASD1 RASGRF2 RASSF8 RBFOX2 RBM12B RBM4 RBM5 RBMS2 RBMS3 RBMX2 RBP7 RCN1 RCOR2 RDH16 RECK REEP5 RELN RERG RET RETREG1 RFLNA RFTN2 RGMA RGMB RGN RGS11 RHBDF1 RIC8B RIPOR1 RIPOR3 RNASE10 RNASE13 RNF103 RNF115 RNF150 RNF167 RNF181 RNF2 RNF227 RPLP0 RPRM RPRML RPS19BP1 RPS6KA5 RPS6KA6 RRBP1 RSPO3 RSRC2 RTL5 RTN4R RTN4RL1 RXRG S100A12 S100A2 S100B S100G S1PR1 S1PR3 SACS SARDH SATB1 SAV1 SBSPON SCAMP1 SCARA5 SCARB1 SCARB2 SCMH1 SCN3B SCUBE1 SCUBE2 SEC61A2 SELENON SELENOP SEMA3D SEMA6A SEMA6D SERP2 SERPINE1 SERTM1 SESN1 SESTD1 SETD7 SFMBT2 SFRP2 SFRP5 SGK2 SH3BP5 SH3PXD2B SH3RF3 SHC2 SHE SHISA2 SHISA3 SHROOM4 SIRT1 SIX1 SIX5 SLC11A1 SLC16A14 SLC16A7 SLC1A3 SLC20A2 SLC22A16 SLC22A17 SLC23A1 SLC25A28 SLC27A6 SLC2A3 SLC39A6 SLC43A1 SLC44A5 SLC6A2 SLC7A6OS SLC9D1 SLCO1A2 SLCO1C1 SLITRK1 SMARCA1 SMARCA2 SMIM10 SMIM26 SMIM8 SMO SMOC1 SMOC2 SNAP91 SNAPC3 SNED1 SNRNP40 SNRPG SNTB1 SNX31 SOBP SOCS2 SOCS5 SORCS2 SORCS3 SOX11 SOX5 SOX8 SP4 SP5 SP7 SPATA21 SPG21 SPICE1 SPIN2A SPIN4 SPINDOC SPON1 SPOPL SPRY1 SPRY2 SPRY4 SRCIN1 SRGAP3 SRL SRPX SRSF6 SSBP1 SSBP2 SSBP3 SSBP4 SSU72 STAR STARD13 STAT5B STC1 STK32A STK32C STOM STOML2 SULT4A1 SUN2 SUSD2 SV2C SYN2 SYNE3 SYT7 SYT8 TACR1 TACR3 TAF1A TAF9B TAFA5 TBCEL TBKBP1 TBX15 TBX3 TCAF1 TCAIM TCF21 TCF4 TCF7L1 TCIM TCTN3 TDRKH TENM3 TERF1 TET1 TFCP2 TFPI2 TGFB3 TGFBR3 THG1L THRSP THSD4 THUMPD2 TIA1 TIMP3 TIMP4 TINAGL1 TKTL2 TLCD3B TLCD5 TM6SF1 TMEFF1 TMEM106C TMEM107 TMEM130 TMEM131L TMEM138 TMEM141 TMEM158 TMEM178A TMEM179 TMEM260 TMEM263 TMEM44 TMEM45A TMEM54 TMOD1 TMTC2 TMX4 TNFAIP6 TNFRSF11A TNIP3 TNNC1 TNNI2 TNS2 TNXB TOR1AIP1 TP53I13 TPBG TPSB2 TRAF5 TRAFD1 TRAPPC6B TRARG1 TRHDE TRIM44 TRIP10 TRNP1 TRPC1 TRPC6 TRPM2 TSC22D4 TSEN15 TSHR TSHZ2 TSHZ3 TSPAN9 TSPYL5 TTC28 TTC7B TTC8 TUSC3 UBE2D4 UBTD2 UCP1 UGGT2 ULK2 UNK UPK2 URGCP USP13 USP28 USP33 UST UVRAG VAMP2 VAT1L VIPR2 VIT VOPP1 VPS29 VSTM2B VWCE WASF1 WDR17 WDR19 WDR48 WDR82 WDR91 WIF1 WIPF3 WNT11 WNT16 WWTR1 XRCC3 XRCC6 YBX1 YPEL5 ZBED3 ZBTB10 ZBTB38 ZBTB4 ZC2HC1B ZC3HAV1L ZCCHC3 ZDHHC17 ZFAND5 ZFP37 ZFP57 ZFP62 ZFPM2 ZHX2 ZKSCAN4 ZKSCAN7 ZMYM6 ZNF10 ZNF133 ZNF140 ZNF184 ZNF226 ZNF227 ZNF280C ZNF286A ZNF319 ZNF331 ZNF354C ZNF362 ZNF398 ZNF41 ZNF423 ZNF469 ZNF496 ZNF512 ZNF516 ZNF521 ZNF532 ZNF536 ZNF592 ZNF608 ZNF618 ZNF624 ZNF653 ZNF677 ZNF696 ZNF703 ZNF814 ZSCAN12 ZSCAN26
Column: Table7.XLSX-cyan-gene_name
Caption: Click here for additional data file

Genes (1393): ABCA5 ABHD11 ABL2 ACACA ACBD3 ACBD7 ACE2 ACIN1 ACTR8 ACVR2A ACYP1 ADAM10 ADAMTS18 ADAMTS3 ADAMTS4 ADCYAP1R1 ADGRA1 ADGRG6 ADGRL2 ADNP ADNP2 ADPRH ADPRM AFF1 AFF4 AGO3 AGXT AHCTF1 AHI1 AHNAK AHNAK2 AHR AK1 AK8 AKAP13 AKAP9 ALCAM ALDH1A2 ALDH1L2 ALKBH7 ALOX12 AMIGO1 AMMECR1L AMN1 AMOT AMPD3 ANAPC1 ANAPC11 ANAPC13 ANGEL2 ANK3 ANKRA2 ANKRD12 ANKRD17 ANKRD28 ANKRD35 ANKRD45 ANKRD46 ANKRD50 ANKRD65 ANOS1 ANTKMT ANXA3 AOC2 AOPEP AP1G1 AP2B1 AP4E1 AP4S1 APC APC2 APCDD1 APPL1 AQR ARGLU1 ARHGAP12 ARHGAP26 ARHGAP36 ARHGEF12 ARHGEF19 ARHGEF3 ARID1A ARID1B ARL4D ARMH4 ARNT ARSJ ARSL ASAP2 ASCC1 ASH1L ASH2L ASIP ASPA ASPHD2 ATE1 ATG2B ATM ATP11A ATP13A5 ATP1B1 ATP2C1 ATP5F1D ATP5MC1 ATP5ME ATP5MF ATP5MG ATP5MK ATP5PD ATP5PF ATP7A ATP8A1 ATP9A ATRN ATRX AURKAIP1 AUTS2 AZIN1 AZIN2 B3GALNT2 B3GNT2 B3GNT5 B4GALNT2 B4GALT1 BACH1 BAG4 BAZ1B BAZ2B BBOX1 BBX BCL2 BCLAF1 BDP1 BEX5 BFSP2 BIRC6 BIVM BMAL1 BMP7 BMPR1B BOD1L1 BOLA1 BPGM BPTF BRAF BRD10 BRD2 BRWD1 BSG BST1 BTAF1 BTBD7 BTBD9 BUD13 C2CD4B C5AR2 CA3 CA8 CACHD1 CACNA1A CACNA1G CAD CADM1 CAMK2N2 CAMSAP2 CAPN7 CASK CASP1 CASP4 CBL CBLN3 CBLN4 CBX1 CCBE1 CCDC138 CCDC14 CCDC160 CCDC167 CCDC174 CCM2 CCN2 CCN4 CCNJL CCNL1 CCNT1 CCNT2 CCSAP CD109 CD320 CD44 CD70 CDC14B CDC42EP5 CDK12 CDK13 CDKN2AIP CDO1 CDYL CELF3 CEP295 CEP63 CEP72 CEP76 CERT1 CES2 CFAP54 CFAP69 CFI CGGBP1 CGNL1 CHADL CHAMP1 CHCHD5 CHD1 CHD2 CHD8 CHD9 CHGA CHI3L1 CHIC2 CHM CHML CHODL CHPF2 CHPT1 CHRAC1 CHTOP CIAO1 CIDEA CISD3 CISH CLASP2 CLCN5 CLDN11 CLDN23 CLK1 CLMN CMC1 CNOT4 COA6 COG3 COL13A1 COL16A1 COL17A1 COL23A1 COL27A1 COL6A5 COL7A1 COPA COQ7 COQ9 COX5B COX6A1 COX6B1 COX7A2 COX7B COX8A CPLANE1 CPLX2 CPNE1 CREB1 CREB3L2 CREBBP CREBZF CREG2 CRIP1 CRISP3 CST6 CTDSPL2 CTNNBIP1 CTPS2 CTSD CUL1 CWF19L1 CXXC4 CYC1 CYP1A1 CYP26B1 CYP26C1 CYP27C1 CYP2W1 CYP4B1 CYP7B1 CYSTM1 DAGLA DAPK1 DBX2 DCLRE1A DCP1A DDHD1 DDX17 DDX19A DDX39B DDX42 DDX5 DDX59 DEFB1 DEGS1 DEPDC7 DGKE DHX29 DHX38 DHX8 DICER1 DIDO1 DIO3 DIPK2A DIRAS3 DKKL1 DLG5 DLX3 DMAC1 DMTF1 DMXL1 DNAJC10 DNAJC27 DNAJC8 DNMBP DNMT3A DOCK3 DOCK7 DOCK9 DOK5 DOP1A DPEP1 DPY19L3 DPYD DRC12 DSEL DSG1 DSG2 DSTYK DUSP23 DYRK1A E2F5 E2F6 ECHS1 ECSIT EDAR EDARADD EDIL3 EDRF1 EEA1 EEF1AKMT1 EFNA2 EFNB2 EGFR EGR1 EHHADH EIF1B EIF2AK4 EIF4A3 EIF5B ELF5 ELK3 ELK4 ELL2 ELL3 ELP1 ELP2 ELP3 ELSPBP1 EMB EMID1 EMILIN3 EML5 EMSY ENPP2 EP300 EP400 EPB41 EPB41L4A EPC2 EPG5 EPM2AIP1 EPS15 ERAP2 ERBIN ERCC5 ESR2 ESYT2 ETNK1 ETNPPL EVI5 EVPL EXOSC10 EXT1 EXTL2 FAIM FAM13B FAM168B FAM76B FAR2 FAT1 FBN2 FBXL15 FBXO38 FBXO4 FGF12 FGF14 FGF18 FHIP2A FJX1 FKBP14 FKRP FKTN FLVCR1 FMC1-LUC7L2 FMO1 FMO2 FMO3 FNBP1L FNBP4 FNDC3A FNIP2 FNTB FOXA3 FOXJ3 FOXO6 FRAS1 FRMD6 FRMPD3 FRS2 FTL FTSJ1 FUBP1 FUCA2 FUS FXN FXYD6 GAB1 GABPB2 GARRE1 GATD3 GBE1 GCFC2 GDAP1 GGPS1 GGT1 GGT6 GIGYF2 GINM1 GJB5 GK5 GLCE GLI3 GLMP GLRX5 GLS GMEB1 GNAQ GNAT1 GNAT2 GNL3L GNPAT GOLGA3 GOLGB1 GOLM1 GON4L GOPC GORAB GPAT3 GPATCH2L GPATCH8 GPM6A GPR155 GRAP GRIA4 GSTA1 GTF2IRD2 GTF3C3 GTF3C4 GZF1 H2AJ H3-3B H3C2 H3C6 HACD2 HAPLN1 HECTD4 HECW2 HEG1 HELZ HERC2 HES1 HES4 HFM1 HINT1 HIPK1 HIPK3 HIVEP1 HLF HMG20B HNRNPA1 HNRNPDL HNRNPM HOOK1 HOOK3 HOXD1 HPN HS3ST5 HSD11B1L HSD17B14 HSP90AA1 HSPA13 HUWE1 HYCC1 ICA1 ICE1 ICE2 ID3 IFI27L2 IFT74 IFT88 IGFALS IGFBP2 IGSF5 IL17RE IL27RA ILDR1 IMPACT ING3 ING5 INSR INTS7 INTU IQCB1 IQGAP1 IRF2BP2 IRS1 IRX6 ISOC2 ITCH ITGA4 ITGB8 ITPK1 ITPR2 IVL IVNS1ABP JADE3 JAG1 JMJD1C JOSD2 JPT2 KANK1 KANSL1 KANSL2 KAT6A KAT6B KCND2 KCNH1 KCNH4 KCNH8 KCNJ11 KCNK10 KCNK2 KCNQ5 KCTD20 KCTD3 KDM2A KDM3B KDM5A KDM6A KHDC4 KIAA1549 KIF26B KIF3A KIF3B KIFBP KLHDC1 KLHL11 KLHL15 KLHL30 KMT2A KMT2C KMT2D KMT5B KRT18 KRT33A KRT34 KRT4 L3MBTL3 LAMA3 LAMTOR1 LAMTOR2 LAPTM4B LAS1L LATS1 LBH LCA5 LCOR LEMD3 LGR6 LILRA4 LINS1 LMLN LNPK LONRF1 LORICRIN LRBA LRIF1 LRIG3 LRP12 LRP4 LRP6 LRRC4 LRRC58 LRRTM3 LSM14A LSMEM1 LTN1 LUC7L LY6G6F LY96 LYRM1 LYST LZTFL1 MAB21L4 MACF1 MACO1 MAF MAML1 MAML2 MAN1A1 MAN2A1 MAOB MAP3K13 MAP3K21 MAP3K5 MAP4K5 MAP7D2 MAPK8 MARCHF6 MARCKS MAST4 MBLAC2 MBTD1 MBTPS2 MCM9 MDM2 MEAF6 MED12 MED13 MED13L MED23 MEGF6 MET METTL23 METTL25 METTL26 METTL27 MEX3C MGA MGST3 MIA3 MIB1 MICALL2 MID2 MINPP1 MLLT10 MLLT3 MMP17 MOB3B MON2 MORF4L2 MPC2 MPHOSPH10 MPP3 MPRIP MRAP2 MRE11 MRPL13 MRPL21 MRPL28 MRPL36 MRPL38 MRPS14 MRPS18C MRPS34 MRRF MS4A8 MSL2 MT-CO2 MTFP1 MTHFS MTMR12 MTSS1 MUC15 MVB12A MXRA5 MYC MYCL MYCN MYH14 MYL6B MYO5C MYOZ1 MYPOP MYSM1 N4BP2 NAA25 NAALAD2 NAALADL2 NABP2 NAE1 NAMPT NAPB NBDY NCBP3 NCKAP5 NCMAP NCOA1 NCOA2 NCOA5 NCOA7 NCOR2 NDST1 NDUFA1 NDUFA11 NDUFA12 NDUFA13 NDUFA2 NDUFA3 NDUFA5 NDUFA7 NDUFA8 NDUFAF7 NDUFB3 NDUFB4 NDUFB7 NDUFB8 NDUFB9 NDUFS2 NDUFS4 NDUFS6 NDUFS8 NDUFV1 NECAP1 NEDD8 NEK1 NEK6 NEMP2 NEO1 NF1 NFAT5 NFKBIA NFXL1 NHLRC2 NIN NIPBL NKAPL NKTR NKX2-8 NLN NOC3L NOL9 NOTCH1 NOTCH2 NOTCH3 NPEPL1 NPHP3 NPNT NPPB NR2C2 NRDC NRF1 NRGN NSD1 NSD3 NSUN7 NT5C3B NTM NTRK2 NUCKS1 NUDT11 NUP133 NVL NXF1 OAT OCEL1 OCIAD2 OCRL OGFOD3 OGT OLFM1 OOEP OPHN1 ORC4 ORMDL1 OSBPL10 OSBPL6 OSBPL7 OTOP2 OTOP3 OTUD4 OTUD7A OVCA2 PABPC1 PAG1 PAIP1 PAM16 PAN3 PANX1 PAPPA PARP4 PARP6 PAXBP1 PBRM1 PBX1 PCF11 PCGF1 PCM1 PCNT PCSK1 PCYOX1 PDCD4 PDE8A PDIA5 PDP1 PDP2 PDPK1 PDS5B PDZD4 PEAK1 PENK PEX11G PFDN1 PFN1 PGBD1 PGF PHACTR4 PHF20L1 PHF3 PHGR1 PHIP PHLPP2 PIAS1 PIEZO1 PIGA PIGG PIK3C2A PIK3C2G PIK3CG PIK3R1 PIK3R4 PIP5K1A PKD1L3 PKNOX1 PLAAT1 PLBD1 PLCG1 PLCXD1 PLEKHA3 PLEKHA5 PLEKHG1 PLLP PLXNA3 PNISR PNN PNPLA4 POGK POGLUT1 POGLUT2 POGZ POLB POLD4 POLR2C POLR3A POLR3B POLR3C POP7 POU2F1 PPEF1 PPFIA3 PPIL4 PPP1R3B PQBP1 PRADC1 PRDM11 PRDM2 PRDX5 PREPL PRKAR1A PRKD3 PRMT9 PRODH PROM1 PROSER1 PROX2 PRP4K PRPF18 PRPF3 PRPF38A PRPF38B PRPF39 PRPF8 PRPS1 PRPSAP2 PRR15L PRR19 PRR5L PRRC2C PRRT3 PSD3 PSMG3 PTCH1 PTGFR PTPRA PTPRG PTPRR PTPRZ1 PTX3 PUM1 PUS1 PWWP2A PWWP3B PXYLP1 QSER1 QTMAN R3HCC1L RAB17 RAB28 RAB32 RAB33B RABAC1 RABGAP1 RAET1G RALGAPA1 RANBP2 RARB RASAL2 RASGEF1B RASSF10 RBBP4 RBBP6 RBFOX1 RBM12 RBM23 RBM25 RBM26 RBM3 RBM39 RBM6 RBMS1 RBPJ RC3H2 RCBTB2 RCN2 RCOR3 RDH10 RENBP REV1 REV3L RFK RGS4 RHOBTB3 RHOT1 RIC1 RIC3 RICTOR RIF1 RIMKLB RLF RNASEH2B RNF111 RNF169 RNF180 RNF19A RNPC3 ROCK2 ROR1 RORC RP9 RPAP2 RPL36A RPL36AL RPRD1A RPTN RRAGB RRAS2 RRN3 RSBN1 RSF1 RSKR RSPRY1 RTF1 RTTN RUFY2 RUFY4 RUNX2 RXYLT1 RYBP S100A1 SACM1L SAFB SAMD5 SAMD8 SCAF8 SCAI SCAPER SCGB1C1 SCML2 SCN3A SDE2 SEC14L3 SEC24D SEC63 SECISBP2L SEL1L SEMA3A SEMA3F SEMA4D SEMA5A SENP2 SENP6 SEPHS1 SERGEF SERPINE3 SERTAD2 SETD2 SETD5 SETDB2 SETX SEZ6L2 SF3B1 SFPQ SFSWAP SFT2D3 SFTPD SGMS1 SGPL1 SGPP1 SH3PXD2A SH3RF2 SHPRH SIK2 SIMC1 SIPA1L1 SIPA1L3 SKIC3 SLC10A5 SLC12A2 SLC12A6 SLC15A4 SLC16A10 SLC16A2 SLC17A5 SLC22A5 SLC24A5 SLC25A6 SLC27A3 SLC2A1 SLC2A12 SLC35A1 SLC35A5 SLC35B3 SLC35D3 SLC35F3 SLC39A10 SLC3A1 SLC41A1 SLC45A3 SLC4A4 SLC4A7 SLC60A1 SLC6A1 SLC6A20 SLC6A6 SLC71A2 SLC7A6 SLCO3A1 SLF1 SLK SMARCAD1 SMARCC1 SMARCD2 SMC5 SMCHD1 SMDT1 SMG1 SMIM13 SMIM7 SMOX SMPD3 SMPDL3A SNAPC1 SNRPA1 SNRPN SNTB2 SNX8 SOCS7 SON SORL1 SOS1 SOS2 SOSTDC1 SOX4 SPACA9 SPAG9 SPART SPAST SPATS2L SPECC1L SPEN SPG11 SPINK5 SPOCK1 SPOP SPRTN SPTY2D1 SPX SREK1 SRGAP2 SRI SRSF11 SRSF12 SRSF5 SRSF7 SSH2 SSX2IP ST3GAL6 ST7 ST8SIA1 ST8SIA2 STAG1 STEAP3 STIM2 STK3 STK32B STK39 STOML3 STON2 STT3A STX19 SUN1 SUPT20H SVOPL SWT1 SYCP3 SYNE2 SYNRG SYT5 SYTL2 TADA1 TADA2A TAF1D TAF1L TAF2 TAF4 TAF5L TANC2 TAPT1 TARBP1 TAS1R2 TASOR TBC1D12 TBC1D20 TBCB TBXAS1 TCERG1 TCF12 TCF3 TCHP TERF2 TERT TEX10 TEX14 TFAP4 TFDP2 TGIF2 TGS1 TH THADA THAP12 THAP2 THEM5 THOC2 THRB TIAM1 TIAM2 TIMM21 TIPE3 TM4SF1 TM7SF2 TMCC1 TMEM116 TMEM132C TMEM132E TMEM150C TMEM160 TMEM163 TMEM167B TMEM210 TMEM254 TMEM256 TMEM35B TMEM39A TMEM43 TMEM61 TMEM67 TMSB15A TMTC3 TNC TNFRSF19 TNKS TNKS2 TNRC18 TNRC6A TNRC6C TOGARAM1 TOX3 TPP2 TRA2A TRANK1 TRAPPC1 TRIB2 TRIM27 TRIM36 TRIM4 TRIO TRIP11 TRMT9B TRPV6 TRRAP TSC22D3 TSGA10 TSPAN3 TTC14 TTC21B TTC39A TUBGCP4 TUT4 TWIST2 TWSG1 TXLNG TXN2 TXNDC12 TXNDC16 TXNL4B TYK2 TYW1 U2SURP UAP1 UBAC1 UBE2E2 UBR1 UBR3 UBR5 UBTF UBXN7 UIMC1 UNC13B UNC13D UNC5B UPF3A UPF3B UPK1A UQCR10 UQCR11 UQCRB UQCRH UQCRQ URI1 USP27X USP32 USP34 USP46 USP47 USP54 USP6NL USP9X USPL1 UTRN UXS1 UXT VAMP5 VANGL2 VIRMA VPS13B VPS13C VPS13D VSIG10L VWA2 VWA7 WASHC3 WBP4 WDFY3 WDR11 WFS1 WNK4 WNT3 WNT4 WNT5B WRN WWC2 WWC3 XIAP XPR1 XRN1 XYLT1 YAP1 YBX3 YEATS2 YLPM1 YTHDC1 YTHDC2 ZBED4 ZBED5 ZBTB12 ZBTB18 ZBTB20 ZBTB24 ZBTB25 ZBTB34 ZBTB35 ZBTB41 ZBTB42 ZBTB5 ZBTB8A ZC3H11A ZC3H13 ZC3H14 ZC3H8 ZC3HC1 ZCCHC8 ZFAND1 ZFHX3 ZFP28 ZFR ZFR2 ZFX ZFYVE16 ZFYVE9 ZHX1 ZKSCAN1 ZKSCAN2 ZKSCAN5 ZKSCAN8 ZMIZ1 ZMYM2 ZMYM4 ZNF132 ZNF148 ZNF16 ZNF175 ZNF180 ZNF197 ZNF202 ZNF214 ZNF22 ZNF234 ZNF236 ZNF239 ZNF248 ZNF25 ZNF250 ZNF263 ZNF283 ZNF287 ZNF292 ZNF304 ZNF318 ZNF326 ZNF329 ZNF35 ZNF385C ZNF397 ZNF445 ZNF451 ZNF462 ZNF473 ZNF502 ZNF507 ZNF518B ZNF548 ZNF605 ZNF606 ZNF638 ZNF644 ZNF71 ZNF711 ZNF79 ZNF792 ZNF805 ZNF81 ZNF830 ZNHIT6 ZRANB1 ZSCAN23 ZSCAN31 ZSWIM6 ZZEF1 ZZZ3
Column: Table7.XLSX-turquoise-gene_name
Caption: Click here for additional data file

Genes (9): ACAT1 BDH1 CCNB1 CCNB2 CREBBP HMGCL HMGCS2 IGF1 IGF2
Column: fgene-13-821406.nxml--Gene_name
Caption: we applied enrichment analysis for all DEGs and modules across six traits (Tables 4, **5**)  Statistical description of six traits in Chinese Simmental beef cattleCWMSSWBFTREALMW

Genes (506): A1BG AAK1 AAMDC AATF ABHD2 ABLIM1 ADAM12 ADAMTS19 ADAMTS9 ADAR ADGRL2 ADGRL3 ADPRHL1 AFDN AGBL5 AIP AKAP13 AKIP1 AKNA ALDH1A2 AMER1 AMHR2 ANAPC11 ANAPC15 ANKRD11 ANKRD12 ANKRD28 ANKRD61 APC2 APH1B AR ARFGEF3 ARHGAP30 ARHGAP31 ARHGAP32 ARHGEF19 ASAP2 ASB8 ASXL2 ATP11A ATP7B ATRN AUTS2 AVEN B3GALT4 B3GNT6 B4GALNT3 B4GALT5 B9D2 BANF1 BCL11B BCL7C BDP1 BEND5 BIRC6 BLTP3A BOD1L1 BPTF BRI3 BRWD3 BSN C1QTNF7 CA1 CA12 CACNA1G CADM4 CALCOCO1 CARMIL2 CAVIN3 CBL CBLN2 CCBE1 CCDC107 CCDC124 CCDC166 CCDC88A CCDC88C CCN5 CCNQ CCR7 CD163 CD1D CD22 CD27 CD2BP2 CD36 CD79A CDKN1C CECR2 CELSR1 CELSR2 CEP350 CFDP1 CHCHD6 CHD7 CHKA CHML CHMP4A CHMP7 CIBAR1 CIMIP2B CLEC4F CMPK2 COBLL1 COL12A1 COL4A5 COL4A6 COPS8 CPEB2 CRHR2 CRYAB CRYBG3 CSF2RB CWC15 CXCL13 CZIB DDRGK1 DENND4A DHX58 DICER1 DIP2A DLX3 DMXL2 DNLZ DNPH1 DOCK2 DOHH DOP1B DRAP1 DTNBP1 DTX3L DYNLL2 DYNLRB1 DYNLRB2 EIF2AK2 EIF3D ELF4 ELK3 ELP5 EML5 ENTPD7 EP300 EP400 EPB41 EPM2AIP1 ESYT3 ETS1 EXOSC4 FAIM FAM117B FAT2 FBN2 FBXW4 FGF9 FHDC1 FKBP2 FLT1 FMN1 FNDC4 FOXO1 FREM1 FREM2 FRG1 FUZ GABARAP GET3 GJA3 GPR174 HEG1 HINT2 HIPK1 HIPK2 HIRIP3 HIVEP2 HSPA6 HSPB1 HSPB2 HSPB8 HUWE1 HYI HYPK IFNLR1 IFT27 IGF1 IGF2BP3 IKZF3 IL10RA IL11RA IL17REL IMMP2L ING1 INO80B INO80D IQGAP1 IRF7 ISG15 ISY1 ITGA4 ITGB6 ITIH2 JARID2 KAT6A KCNE4 KCNT1 KCTD15 KDM8 KDR KIF21B KIF26B KLHL38 KMT2A KMT2C KRT84 KRTCAP2 LAG3 LAMA2 LARP4B LARP6 LCOR LCP2 LEF1 LGALS1 LGI4 LIFR LMF1 LMTK2 LNPEP LONRF3 LOX LRRC61 LSM7 LY75 LYPD2 LYRM2 LYST MACF1 MAF MAF1 MAFK MAML2 MAML3 MAP3K2 MAP3K21 MARCHF2 MAST4 MDN1 ME3 MEA1 MED13L MED21 METRN METTL22 MFAP4 MGMT MORF4L1 MPG MPP3 MRC1 MRPL27 MRPL36 MRPS18C MRTFB MSI2 MSRA MSRB1 MT-ATP8 MT-ND3 MTMR12 MUSTN1 MX2 MXRA5 MXRA8 MYCBP2 MYH3 MYL6 MYO10 MYO9A MZT2B N4BP1 NAT14 NBEAL1 NCAM2 NCOA2 NCOA3 NDUFA13 NEBL NFAT5 NFE2L3 NFKBIL1 NFU1 NHS NLRC3 NLRC5 NOTCH1 NOTCH2 NOTCH3 NPEPL1 NUDC NUFIP2 NYAP2 ORM1 P2RX5 PAG1 PAPLN PARP14 PCED1B PCNX1 PCOLCE2 PDE8A PDPK1 PDZD2 PEAK1 PEG10 PELI3 PENK PFDN2 PFDN6 PFKFB2 PGA5 PHC3 PHPT1 PIEZO2 PIGG PIK3IP1 PIN1 PIN4 PKIG PLA2G4E PLCG2 PLCH1 PLEKHO1 PLPPR3 PNKD POF1B POLD4 POLE4 POLR1D POLR3K POMC POP5 POU2F1 POU2F3 PPARGC1B PPDPF PPP3CA PREX1 PROCA1 PRSS16 PRXL2B PSENEN PSMC3 PTGS1 PTPA PTPN13 PTPN6 PTPN7 PTPRB PTPRE PTPRG PTPRJ PTS PYROXD2 R3HCC1 RAB34 RAC3 RAD51D RAG2 RAPH1 RAPSN RASAL2 RASSF2 RC3H1 RCOR1 RGS2 RGS3 RIGI RNF152 RNF167 RNF187 RPS27L RPS6KA3 RREB1 RUNX2 SACS SAMD9 SASH1 SAT2 SCAND1 SCAPER SCARA5 SCX SELENOK SERF2 SERPINE1 SHBG SHROOM1 SLC11A1 SLC22A23 SLC26A2 SLC30A10 SLC38A5 SLC7A1 SLC9A3 SLFN11 SLK SLX9 SMG1 SMIM1 SMIM10L1 SMOC2 SNAPIN SOS1 SPATA24 SPEN SPOCK2 SPON2 SPRY4 SRGAP2 SRRM2 SSH2 STAG3 STMN2 STON2 STOX2 SYCP2 SYF2 SYNE2 SYNJ1 SYNJ2 TAB3 TANC1 TANC2 TAOK1 TASOR2 TEN1 TENM4 TERT TESPA1 TET1 TET2 TET3 TFPT THAP7 THYN1 TIAM1 TIMM17B TINAGL1 TJP2 TLR8 TMA7 TMEM132C TMEM17 TMEM205 TMEM240 TNFAIP3 TNFSF12 TNRC6B TPGS1 TPRG1L TRAF3IP3 TRIL TRIM55 TRIR TRPM2 TRPV3 TSPAN1 TTBK2 TUBB4A TUSC1 UBA7 UBE2G2 UBL5 UBN2 UBXN11 UNC5B UNC80 USF1 USF3 USP18 USP24 USP6NL UVSSA VANGL1 VPS13D VSIG1 WASHC1 WBP1 WDFY3 WDFY4 WDR7 WNT5A XYLT1 YBEY ZAP70 ZAR1L ZBTB21 ZC3H12C ZC3H12D ZCCHC14 ZFHX3 ZKSCAN1 ZMAT3 ZNF217 ZNF287 ZYX ZZEF1
Column: Table5.XLSX-Sheet1-Supplementary_Table_7_Number_of_differentially_expressed_genes_bewteen_youth_and_adult
Caption: Click here for additional data file

Paper: PMC8928727 (part 2 of 2)
